Gene lists read by software from the paper's tables and supplementary files (Rummagene). Names were converted to human gene symbols, whatever the organism studied; row order is not kept.

Genes (839): PDE3A BLK ABCG4 ADGRV1 MDC1 GLIPR1L2 CDKN2A TPTE2 TLR4 DSC3 PDZD8 CELSR2 ZNF99 MUC4 PRP4K MUC5B XIRP2 NLGN3 SLC6A19 STK11 POLR2A CHPF2 PLXNA4 FAM47C MAGI1 HIP1 CDH18 SPTB GRXCR1 DSCAM SIGLEC6 STON2 MPPED1 MPDZ FSCB OTUD6A MUC16 SLC45A2 SLITRK3 MYO16 ZDHHC8 CACNA1I GNAS KIF26B NIPBL TAB3 HMCN1 PCLO SEL1L2 TGIF1 QRICH2 DCHS1 LOXHD1 ACAN PRKN PIK3CG GPR141 EGFLAM ZNF574 CEP350 KRT6B SF3B1 IGSF1 OR10T2 DNAH2 NLRC5 ACTL6B CT47B1 U2AF1 TNR GUCY1A1 CD163 COL28A1 CMTR2 ADGRG4 CENPF NUP188 ARHGEF6 WNK3 PRUNE2 RIF1 SYNE2 PRDM15 PTPRD AFDN MRGPRX3 DCC NEXMIF HOXA2 CAMTA1 HIVEP3 LRRTM1 APOB ATP8A1 ARID1A ACACA EPHA2 DSCAML1 SMAD1 DNAH9 BMP2K NUF2 ATRNL1 OR2T27 CLEC2L CSMD2 MAGEE1 PDHA2 HAPLN1 L1CAM TUT4 FANCM DOCK2 FAT4 LRFN5 PPL PRG4 OR2C3 NBPF10 ZHX3 ATM CACNA1S ADAMTS9 RUNX1T1 OR2T6 APC SETD2 CTCF MXRA5 PLEKHG3 ARHGAP21 MITF SALL1 ROBO3 NF1 CFB SAMSN1 SKIDA1 ICE1 ADGRG7 ABCB1 KCNJ8 DICER1 TUBA3D FRY WDFY3 OBSCN THOC2 PORCN F5 NR5A2 RPE65 GIMAP7 PLEC DCHS2 CNTN3 COL3A1 CMYA5 FGFR3 SYT9 SMARCA4 CLCA2 IDH1 XIRP1 NRIP1 MCC ITIH5 SPATA31A6 NRK HAO1 AMY2B TTN C10orf67 KRTAP19-6 COL14A1 PYHIN1 MUC2 LAMA2 CDH20 ZNF462 NCKAP5 EPHA8 DMD ABCA7 SACS CACNA2D4 RYR1 FN1 TRPC7 CACNA1E MUC17 MAP3K1 ADAMTS20 NRCAM BDP1 TECRL PCDH8 NCOR1 STAB2 ERICH3 CALB1 NDN PIGT SDK2 MS4A14 IGSF10 FSTL5 TRPM7 ARHGAP32 CPA4 PKHD1L1 JMJD1C ADD1 PCDH9 BLTP3B VPS13C SLC13A4 IPO7 OR4D6 RFX2 SYNE1 ZNF800 ZFYVE26 TECPR2 ADCY2 CSDE1 MYO18B NELL1 SIX4 AKAP6 RGPD3 KCNQ3 SEMG2 ECE1 SDSL OR2L2 NFASC CTNNB1 TMPRSS15 EPHA5 CHD5 TPSD1 NRXN3 OR14C36 MYO10 UBA6 SPHKAP ITGA4 CSPP1 CDKN1B TAOK3 BRINP2 STON1-GTF2A1L DRP2 CFAP47 EDNRB TMC3 PCDHA2 CDH8 RAD50 CDH10 UGT2B11 LRP6 MAP2K3 CACNA1H ALPK1 PSG3 TPO TGFBR1 TNXB TSHZ3 FAT3 ELN MYPN PCBP1 DYSF NFRKB JAG2 MOCS3 HECW1 MYT1L CLCN1 TTC21A PTPRZ1 EGFR CP ZP4 APLP1 ROBO4 TENM3 PCDHGA7 DNAH10 MUC3A MT-ND5 POM121L12 PAMR1 C9orf50 RIMS2 SLC17A4 CHRNB2 SCAF1 RP1 MMRN1 ZNF845 ALG10 PDZD2 RPL11 PCDHB7 ABCC12 OR2T12 ADAMTS2 COL24A1 LRRC4C ODAD2 RYR3 OR4A16 COL6A6 PEG3 ATP10A USP29 KCNA5 NCOA6 COL5A1 NCOA2 TRPM2 GRIN2A SVIL RICTOR OR4C16 CNOT1 GABRG1 MYH1 KIF4B OR51A2 ZMYND8 PCDH20 NUP205 AK7 DGKG KHDRBS2 CALCR TDRD10 CTU1 FSD1 PHF8 CFH ZFHX3 SLC6A5 SATB1 RUNX1 CENPE ANK3 SNX19 CDH12 EPHA3 DNAI4 FOLH1 PXDNL SCN10A WDR17 NOTCH1 HERC4 KCNA10 NYAP2 OR51F1 AR SEC24B MLLT3 WT1 NKX2-1 USP32 SLCO1B3 ZNF624 FSIP2 MGAM TENM1 NCAN FLG SUN1 VN1R2 OR5M9 DDX60L PCDHB8 RAB11FIP2 CNTNAP5 SDK1 ARPP21 PSG9 ADGB ALPK2 UGT2B7 CHRNA4 OR2T1 SMC2 TEX13A RGS20 NEB TAS1R2 NID1 TTC29 ALG13 ERBB4 NAV3 ZNF804A RUSC2 CD1A ZNF831 KIF9 PIK3C2G HNRNPUL1 MDN1 NFE2L2 BRWD3 PCDHB2 OTOF PTPRK CR2 ADCY8 GLRA2 KCNA4 BAIAP2L1 SMG1 HHIPL2 IL18RAP OR2G3 PCDHB11 TPR RP1L1 NRXN1 SRGAP3 UNC5D AMER1 KALRN OLFML2B SETBP1 ASTN2 THSD7A IRGC DYNC2H1 MNDA EXO1 STAG2 TRAF1 ZNF804B KIF19 GLI3 RPS6KA2 SPEF2 OR5T3 OR10R2 HSPG2 LILRA2 ZNF208 MYH13 EYS SLC9A4 MTOR TRIML1 CRACD CPAMD8 MGA MCM4 DPP6 DNAH3 NPAS3 RNF43 LUZP1 CDC42BPG CD163L1 DST COL11A1 MFAP3L KANK4 SV2C CTCFL PMFBP1 ZNF836 ADGRB3 TET1 EPN2 HYDIN SORCS1 ZC3H13 GRK4 SLC5A11 TRANK1 OR5L1 PDE4DIP COL22A1 FLT1 ABCC1 TCF7L2 GLIS3 ERCC6 MAP3K7 DGKI AHNAK OR6K2 UBR5 PPP1R3A LMX1B RIMS1 PCDHA4 FER1L6 GAB3 MYH14 TGIF2LX FAT2 BCORL1 GPR158 KCNH8 TRPM8 HCN4 HRNR SMAD4 CLASRP TMPRSS11F KEAP1 AHCTF1 PSG6 PRDM9 UNC45B TIAM1 DDR1 PKN1 INSRR CFAP61 LAMC1 ZAN SLC26A7 CHRNB4 ZBTB20 CHD9 DNAH11 VPS13B ADA2 GABRA6 ZNF716 FAT1 ABCB11 SIPA1L2 DYNC1H1 SORL1 ATP10B NRAS DDX60 NCAPD2 LRP2 CORIN VAV1 DENND2A MARK2 TRAF3 ROR2 HERC2 ZNF536 LTN1 TTBK1 TAF1L EPB41L3 AKAP1 TG SCN1A AMOT TBPL2 OR51G1 JCAD GTF3C1 TNN SRCAP FMN2 PCDHGA8 SPAG17 PREX1 DNAH7 FAM47A EXPH5 PCDHGA3 SPTA1 WDR62 PTPRJ ZNF142 BCLAF1 RBM10 FRAS1 CUBN ASTN1 MAP3K13 ITGA8 ZFHX4 TCHH MYH2 KCNU1 ABCB5 SCN9A CRB1 MYO7B PDE6A CNTN1 SIGLEC1 AKAP9 MYH9 PKD1L2 PTPRA TUBB4A EPHB6 LRP4 ANKRD17 NOD2 PLCH2 ADAM29 PCDH11X CACNB2 OR2M2 RYR2 MACC1 VCAN ADAMTS18 ZNF711 FAM135B KCNH7 OCA2 SLC6A17 IRX4 SAMD4A PDZD4 UTRN COBL ADAMTS12 STXBP5L PREX2 MYCBP2 AHNAK2 GIMAP4 UNC13B DPY19L3 BCOR TEKT3 CNTN5 RELN PIK3CA PLCB3 MAN2A1 ADAMTS15 BLTP1 ANKRD30A SLC8A3 STRC LILRA4 LYZL2 ATRX TPTE DHX37 SNCAIP CACNA1C SCN3A ADRA1D SMAD3 MBL2 H2BC12 TGFBR2 ILDR2 HOXA1 COL18A1 ASCC3 A2ML1 ZNF730 KRTAP13-1 SCN5A PXDN NLRP13 KMT2D ANAPC2 SFTPB NXPE4 EPHA6 TENM4 SPATA31D1 DIDO1 SYNM GOLGB1 SATB2 MRE11 ADAMTSL3 SMO TCF7L1 GALNT17 KLF5 ACSM2A GPATCH2 ARID1B POTEG ACSM5 CPA2 PAX4 HCFC1 DOCK10 KMT2C USH2A SLITRK2 REM1 NUP210 ASXL1 TBXAS1 FBL PRKD2 PKD1L1 PCDHA1 TRRAP HTATSF1 TMTC1 USP9X NTRK2 HGF ZDBF2 ZNF445 LRRTM4 HDX COL12A1 SLC23A2 MAP3K9 PLXNB2 PCDHGB3 UQCC1 CLCA4 PTPRT HTRA4 HELZ2 MAP2K4 FRMPD4 SMC4 ADAMTS16 BRCA2 OR5B17 HEPH THSD7B SORCS3 SIGLEC10 RNF213 TRPC3 GCC2 BRAF IRF4 ARHGAP31 B4GALNT4 KCNN2 RBM27 ARFGEF3 OR6C3 FAM90A1 ZFPM2 OR13C2 MED1 PCDHB6 SMC1B NEMF FBN1 NT5C1B ABCC9 LYST CTTNBP2 KDM6A BIRC6 CDH2 POTEF TMTC3 KCNA6 NRG1 SEMA5A ROS1 SI ZNF512B OR5D14 SPATA16 FLNA ABCA13 CCR3 BAIAP3 IGF2BP1 GRIA4 TRIM51 CSMD1 UMOD RIPOR2 MAGEC1 ABLIM3 PKHD1 CPSF1 TP53 DYNC2LI1 FANCI COL5A2 SLC12A1 XKR6 LRRC66 OR4N4 GARIN4 MUTYH NUMA1 CSMD3 ADCYAP1R1 TM9SF4 DSP C6 DPYSL4 SLITRK1 RGS12 LRP1B KLHL1 SFMBT2 EIF2AK4 ARHGAP5 MUC6 GABRQ TET3 ZNF835 PKD1 TCF21 FANCD2 DCLK3 GRM4 ANGPT1 PSG1 DNAH5 MYO3A HCFC2 LAMA1 CACNA2D1 SLC6A18 MYH6 FHIP2A PCDH15 MKRN3 ACVR1B SLC8A1 DAPK1 TMEM131 ACVR2A MAGEA10
Column: 41467_2021_22125_MOESM4_ESM.xlsx-SD8_comutation_interactions-Unnamed_3
Caption: signature and mutational signature composition of each tumor sample can be found in the **Supplementary Data**  Supplementary Data 1-11

Genes (917): POT1 PTPRT ZNF91 PIK3CA UGT2B7 EIF2AK3 PRDM16 TGFBR1 DOCK5 PHF14 MED12L SRGAP1 AHNAK ZFP42 EP400 MAGEC1 PDE3A DEPDC5 RYR3 OTUD7A FMO3 BCL9L KCNN2 CNTNAP3B MAGEL2 ERICH3 IGSF10 DST USP29 COL4A2 BNC1 MTTP SAMTOR GPRIN1 SLC6A18 ADAMTS12 CHD5 SEZ6 APOA4 ERCC6 PCDHB2 SPAG16 MET UNC13C PDE6A SLC5A12 CDH4 DNAJC13 STAG2 NFASC FAM135B RALGAPA1 PRKCB ANK1 OR4Q3 LMTK2 CAD LATS1 TUBB8 TG KCNH7 XIRP2 CSMD2 CSPG4 DNAH6 ARHGAP32 ZNF462 WDR72 DIDO1 ADAMTS17 WDFY3 SLCO1B1 OR10T2 HELZ2 ABCC9 SPAG17 DSEL KHDRBS2 PSG8 ARHGAP33 BLTP3B KIRREL2 A2ML1 ADAMTS7 TECPR2 ZZEF1 MUC7 ADAM23 NUP153 ITIH5 ITGA2 ARMC5 KRT82 NF1 FBN2 OR5B17 TLR8 ABCC10 TP63 DSCAML1 ANKHD1 MYT1 NOVA1 NID1 BRINP2 PHF8 VWA5A ANO2 ZFHX4 NBPF12 LAMB4 LRP1B MYH1 SRGAP3 RANBP17 SACK1C PIWIL1 F11 AHNAK2 C10orf71 MADD PEX5L PRAMEF12 KALRN LILRB1 AFDN SMARCA4 KMT2C SF3B1 ASTN1 EIF4G1 MARF1 SF1 OR4K2 EVPL DNAH17 NCAN CDH23 ACAN CENPE GIMAP1 ARHGAP29 ADAMTS20 VPS13B UNC5A FRMPD4 BMS1 KIF21A FREM1 RELN OR10G4 ADCY8 PTPRZ1 DSP RBM19 ICE1 COL22A1 ADCYAP1R1 KCNH6 ARAP3 ATP1A2 PCDHB7 RGS9 DGKB GDF5 ZAN CAND1 RYR1 CACNA1C ANKRD50 PRRC2C PCDH15 EXOC4 ZNF208 FSHR LRP1 COL2A1 PCDHGA6 HECW2 HELZ CD163 LDB2 CCDC170 NEB ASPM FCRL3 CACNA1S GRIN3A RGS18 RP1 SEMA5A LUZP1 CFAP58 SH3BP4 SORCS3 CHD9 ZNF667 TRIML2 KIAA1614 DNAH7 UMOD TMTC1 SIPA1L3 BIRC6 AGMO NAV2 SLC39A12 COL7A1 ADGRG7 SPEF2 PROX1 RGS7 NISCH AQP10 SLC5A11 MUC17 SDK1 PLD1 STON1-GTF2A1L MLLT10 UNC5D TLR4 DLG5 CACNA1F EGFR UNC93A MCM10 CTNNA3 SLC9A9 VAV1 PASK DYNC1H1 FGFR3 MYO3A MEGF8 DSG4 OR2T27 RB1 FASN PNLIP DMXL1 NIPBL MAGEA12 CNTNAP4 SALL1 CENPF JAKMIP2 PHF20L1 SIPA1L2 TNS1 CNTLN FOLH1 FLNC LRRTM4 SLC17A3 FSIP2 TRPM1 SLC4A10 ROS1 CREBBP RIF1 KLHL38 TNXB SERPINB7 DDX60L UGGT1 PREX1 SPATA31A6 UNC79 PKHD1 TENM2 RGS6 CUL9 OR8J1 UBA6 CELSR1 CFAP61 TYR ADGRB3 LRRN2 BAZ1B POP1 CACNA1D SLC8A1 DLGAP4 HDAC9 CSPP1 DNAH3 CHM KIAA1549 ALMS1 SLITRK1 MAP3K9 SI ITPRID1 ABCC8 PREX2 DNAH2 PAX4 MYH6 PLEKHG3 FER1L6 GRIK2 MDC1 ADAMTS16 PITPNM1 CTNND2 CD96 OR4K5 REG3A KCNJ12 TRPM3 OR2T2 SYNE2 ASTN2 PKD1L1 ABCA5 CEP170 KCNB2 LAMA2 PLXNA4 PRRC2B OR6K2 GBP4 KCND2 CNTN1 ITGA8 IGFN1 CLCN1 PRSS55 ADGRD1 SASH1 MUC3A OR52K1 PIKFYVE CTNNB1 PTPRK DNAH11 QSER1 ZC3H13 ADARB1 ZNF423 GRIA4 PLEKHH2 GRIN2A BRAF MSH4 GABRG1 GUCY1A1 ABLIM3 TENM1 CHRD UBAP2L LRRC32 PDZD2 NEXMIF SPATA16 GPRC6A LRRIQ3 TIAM1 TCF20 SAMD9 CDH2 PTPN13 ZDBF2 COL5A2 ATP13A4 NHS DMBT1 ASXL1 KRT6B CACNA1E MGAM OR9G4 DAPK1 ZIC4 OR5B12 GABRA5 HECW1 COL14A1 PCDHA7 MUC4 HEATR1 NSD1 PTPRN2 THADA PCDHB10 CUX1 IL9R TLL1 NYAP2 MTHFD1L GABRQ TIAM2 SHROOM4 NLRP4 ARID1A STXBP5L VWF RGPD3 TBX21 OR4A15 MACC1 LCT OR8U1 KIAA1755 OR8K3 BICC1 PLEC ADAMTS19 SMC4 DTNA KNDC1 CDH17 NBPF10 RIMS1 BCL11A SALL4 MED13 KCTD8 CDKN2A DOP1B DYNC2H1 ZNF845 ABCG4 C10orf120 ANKRD30A OR2AK2 FRYL NLGN1 ARHGAP31 THBS2 NCAM1 OR5D13 ITPR3 ZNF804B CAMTA1 OR2T8 LRRC4C OR4C6 SLC24A4 PIK3CG ZNF804A CD109 DLC1 EPHA8 MACF1 TAF1L OR2A2 USF3 TRPV4 LYST RBP3 KDM4C DPP6 ATP10A DOCK4 CNTN3 C1orf94 ZKSCAN2 SORBS1 OR2T34 VPS41 VIRMA HIVEP3 DNAH8 SPTA1 ITGAV DNAI3 AKAP9 PCDH11Y MAGI1 MAP2 DGKG USP11 RYR2 AMOT KCNN3 CSMD3 NUP210 CPXM2 DNAH9 SORCS1 PIEZO2 EYA1 EDNRB UNC45B IKZF1 GBP6 COBL UNC13B MUC6 GPR174 OR2B11 PEG3 OR2T33 PLXDC2 KDR WNK1 CEP126 GLYAT POTEE NELL2 NCOA1 SPATA31H1 HDX ASIC2 ZNF536 OR5L1 GPRASP2 FBN3 NCAPD3 SCN1A OPN5 DYTN TNKS2 PCLO TCHH CLIP2 DCC TUBA3D ARSF ZFP57 TIE1 AGL OR4K1 PSG3 ATRX BAIAP3 SIGLEC10 DCAF12L2 KATNIP ABCA4 ATP2B3 HRNR FSCB NRAS GLI3 BMP2K USP6 ATP1A3 PDZD8 TRDN NRAP ITGA4 DROSHA ARPP21 PLAT HEATR5B ADAMTS5 PIK3AP1 COL6A3 PASD1 EPHA3 ADGRG4 PLEKHG4B FCRL1 IGF2R PCDHB1 CRISP2 SMAD4 OR4A16 MROH2B RNF43 MROH7 CES5A CACNA2D4 CDH8 PRDM9 STON2 PLPPR5 RREB1 ADAM29 CHRDL1 PCDHGA3 COL11A1 ITPKB AEBP1 OLFM4 GABRG2 FLG LRIT1 DSCAM TSHZ2 DISC1 MAGEB1 ROBO3 FN1 HMCN1 SYNJ1 RGPD4 ITSN2 TNR SERPINA12 HUWE1 CNST ZNF516 MTCL3 MAGI2 SYT10 ABCA8 ITPR2 SLC4A7 WNK2 MYLK SLC1A6 HGF UBE4B BLK HIVEP2 BSN ADGRE1 ACE CEP350 RPE65 SCN5A CD22 TUBA3C KDM6B DMD PIK3R4 NTRK2 CRB1 EGFLAM KIF26B AMPH PLCL1 PLCB1 PYHIN1 TRPA1 CDH12 URGCP ABCA13 OR8H2 NUMA1 ZNF658 COL6A6 OR2G2 PCDHA8 FAM171B SACK1B SBF2 MBD5 SPHKAP KCNT2 RGS12 FLG2 FRMD7 MS4A14 LTBP1 LRRIQ1 OR8D2 NCOA2 UBR4 PLCE1 OR5J2 LAMA5 TFAP2D ADGRV1 SETX CYP4F2 TRAPPC9 ZNF75D KANK4 USP9X PPP1R3A PKDREJ CFHR1 PCDHB8 ZNF827 NCAM2 POTEG TTBK1 FAT1 PLCH2 ACSM2A RAI1 OR2T1 ADGRL4 TPO NAV3 ARID2 LVRN SFMBT2 SLIT2 CACNA1H AMER3 OR14K1 WDR17 NCOR1 APOB SLC5A8 SEC16A VCAN ZFYVE26 NOTCH1 PSG1 PCARE FAT3 TP53 LRBA BAZ2B PCDHA9 RP1L1 TGFBRAP1 REV3L TNC KIAA1549L PTPRC SPEG COLGALT2 KTN1 SYNE1 LRRK2 POM121L12 CDH10 IRGC ARAP2 STRN3 ZNF716 ZNFX1 HEPHL1 IGSF22 AGXT2 ZFC3H1 DIAPH2 FAM47C LRP2 SLC1A3 KIF19 AMY2B RAB11FIP1 OR10A5 STAB2 SIM1 DOCK10 PKHD1L1 LRFN2 TDRD1 NAALADL2 DENND2A PDE4DIP MYO7B GUCY1A2 OR51T1 SCN2A SCN10A TECRL NYNRIN MTRR PDE1C NOX3 KDM5A SLC12A1 TAF4 APP COL6A5 KIDINS220 NES ABCA10 NLRP13 MTCL1 CPB1 LIPI PGM5 COL5A3 MYH9 ANK2 COL24A1 PSME4 IFT172 FMN2 MYO18B GPR158 CNTNAP5 MUC5B OR10R2 COL16A1 TRPC7 CDH18 BLTP2 ZNF521 OR8K5 RPL10L BMPER KIF1B HSPG2 PCDHB4 OR4C11 USH2A CUBN CACNA2D1 KPRP MDGA2 FANCM ARID1B TRPM6 LAMA4 TTN ANKRD36 MYT1L FRAS1 EML5 CCDC141 PRTG HECTD4 TAOK2 SLC4A5 MKI67 TTC21B BCORL1 ATOH1 ANKRD17 OR2M4 MYH4 GOLGB1 PDHA2 PLXNB2 ZNF217 ABCC12 XIRP1 DNAI4 OTOP1 TNN TRPC6 WSCD2 FILIP1 CRACD WDR62 TRPM2 TTLL5 EPHA5 SLITRK5 COL28A1 SULF1 PTPRR TRIO OBSCN FRG2B GNAS MATN2 FLNA HHIPL2 TEX15 CHD7 IGDCC4 VPS13C FAT4 EXPH5 OR5AP2 KCNJ3 NBEA PRAMEF2 HERC2 JMJD1C OR51V1 JCAD ABCA7 FRY CDK12 ZNF496 PAK5 NTNG1 MUC12 ACACA MGA LARS1 MN1 DNAH5 SRCAP NRXN1 COL3A1 UBR5 HIP1 PTPRD MEGF10 DOCK3 CDH11 SEC23IP ALK NEK10 DAGLA NAALAD2 KRTAP5-10 OR4D6 ARFGEF1 LRP4 PTCHD4 LRP6 SOS1 ANK3 TTC21A SCN7A GRM7 UNC5B TRPV5 MXRA5 PRRC2A ATAD2 DACH2 KCNH8 P2RY10 SALL3 PCDHGA7 POLQ CDH6 RGS22 VWA3A SETD2 SORL1 ARHGAP25 COL5A1 ZNF33A OR2M2 SEMA3C CNTN5 APC
Column: 41467_2021_22125_MOESM4_ESM.xlsx-SD9_non_allele_specific_comuta-Unnamed_2
Caption: signature and mutational signature composition of each tumor sample can be found in the **Supplementary Data**  Supplementary Data 1-11

Genes (62): PKDCC CLSTN2 CCDC110 SLIRP PRLR LRPAP1 MLC1 DVL3 MTMR11 CD52 KCNN3 MPPED2 TMUB1 KNTC1 ANKRD18A PRELID2 MAN1C1 CNTD1 C1orf210 IFNLR1 FKBP15 ORC4 SMIM15 TSTD1 PAX6 CFAP69 COQ2 NKD1 TFPT PYCARD MOCS3 DCHS1 TMEM209 LDHD FAF2 INTS14 LIN7C ADCK2 KRTAP5-5 THSD7A GLRX5 PIGK PRDM13 NLRP3 DZIP1 SRSF5 RPN2 CA7 VEGFC NDUFAF3 SLC45A2 STARD9 PA2G4 MTRF1L ADGRB1 CDK2AP1 CLK3 SLC7A11 PDE2A SERPING1 MDH1 SPCS3
Column: 41467_2021_22125_MOESM4_ESM.xlsx-SD10_KRAS_genetic_dep_in_COAD-Unnamed_2
Caption: signature and mutational signature composition of each tumor sample can be found in the **Supplementary Data**  Supplementary Data 1-11

Genes (129): SUSD5 SYTL1 GABRR1 SPATS2L TUBG2 EGLN2 TMC4 RPL4 CFAP92 TWNK AVL9 RIMKLA C3orf80 TEX264 CRTC2 DDX49 ACOT11 LACTB EXOSC2 TMX2 CFAP97 HSPE1 C1QTNF2 RPL32 DHX35 TMED6 CCNE1 ARL4D SH3TC2 PDLIM7 SNX17 SUCLA2 ACTR1A MAPK8 ZBTB1 DDX43 SPNS2 SCAPER GBP2 TMED1 KBTBD7 BFSP1 HPS5 INMT RRM2 PPM1A HOXD9 RFLNA WT1 CLEC17A CFAP65 MRPS25 HHIP ULK3 ZNF7 BNIP3 SPC24 SYNJ1 FSTL5 FRA10AC1 MCFD2 PTPN1 NDRG3 PNPLA8 PROK2 AKR7L BRI3BP TAFA1 FAM149B1 HOXA7 HLA-DQB2 GRK2 EEF1E1 RTL10 EFNA2 MYBL2 ABCC3 TDRD3 TSPEAR KIFC1 CWF19L2 THADA CD244 PHACTR4 OSBPL3 GDA DMBX1 STXBP2 SYNPO2L BBS10 ZNF701 JUN MTHFS PPA1 MEPCE ZSCAN31 PREX1 VWA5B2 VKORC1 NFS1 DDX25 GABRG2 MESD DCPS KHDRBS1 TDRD5 MAPKBP1 CELA2A ZNF222 KL ARV1 S100A9 CHST13 FKBP1A PER2 ZZEF1 KLHL21 ABCB9 SLC6A9 RD3L SUCLG2 ABI1 PSMB8 U2AF1 CCDC74A STXBP5L CITED4 DCSTAMP FNBP1
Column: 41467_2021_22125_MOESM4_ESM.xlsx-SD11_KRAS_genetic_dep_in_PAAD-Unnamed_2
Caption: signature and mutational signature composition of each tumor sample can be found in the **Supplementary Data**  Supplementary Data 1-11

Paper: PMC7985210
